Paper: PMC9429363
Gene lists read by software from the paper's tables and supplementary files (Rummagene). Names were converted to human gene symbols, whatever the organism studied; row order is not kept.

Column: 40168_2022_1337_MOESM2_ESM.xlsx-Supplementary_Table_3-Supplementary_Table_3_Genes_differentially_expressed_by_L-LA_D-LA_and_HCL_treatment_of_Ect_cells
Caption: LDH relative abundance correlated inversely with cervicovaginal pH (Spearman’s Rho = −0.44; p < 0.00**1**)  Additional file 2: Supplementary Table 1. Proteins with significantly different abundance in women with high as compared to low L-LDH and D-LDH abundance*. Supplementary Table 2. Barrier-related proteins with significantly different abundance in women with high as compared to low L-LDH abundance*. Supplementary Table 3. Genes differentially expressed by L-LA, D-LA and HCL treatment of Ect cells*. Supplementary Table 4. Gene ontology pathways significantly enriched by L-LA and D-LA treatment of Ect cells. Supplementary Table 5. Tight junction genes differentially expressed by L-LA, D-LA and HCL treatment of Ect cells*. Supplementary Table 6. Tight junction genes differentially expressed by treatment of VK2 cells with bacterial culture supernatants*
Genes (376): ACSBG1, ACTB, ACTG1, ACTG2, ADAMTS15, ADGRF4, AHR, AKAP12, ALDH1A3, ALDH1B1, ALPK2, ALPP, AMIGO1, AMOT, ANGPTL4, ANK3, ANTXR2, ANXA9, APBB2, APOB, ARFGEF3, ARHGEF2, ARID5B, ARL4A, ARTN, ATL1, ATOSA, ATP6V1C2, B4GALT4, BACH2, BAG3, BCL2A1, BCL6, BLTP3A, C1orf74, C22orf39, C4orf54, CALD1, CALHM5, CARD10, CCDC121, CCDC15, CCN2, CCR4, CDC42EP2, CDCP1, CDH3, CDK5R1, CDK7, CDKL5, CDKN1B, CENPS-CORT, CHST11, CHST6, CILP2, CITED2, CLCF1, CLDN1, CLDN4, CLIC5, COL26A1, COQ8A, CORO2A, CSF2RB, CSRP1, CXCL8, CYP1A1, CYP26B1, CYP27B1, CYP4B1, DAPP1, DCUN1D3, DDX28, DENND3, DHRS2, DNAH3, DNAJA4, DOP1A, DPEP2NB, DUOX2, DUS2, DUSP16, DUSP4, EDN1, EGR4, EHD4, EHF, ELF4, ELFN2, ELL2, EMP1, EPHB3, EPN3, ERCC5, EREG, ERG, ERN2, ERP27, ETS1, EXOC6, EXT1, F3, FADS6, FAM131B, FAM184A, FBLIM1, FBXL18, FBXO32, FCRLA, FEM1B, FERMT2, FHIP2A, FHL2, FIGN, FLG, FLG2, FLVCR2, FNIP2, FOSL1, FOXL1, FOXN2, FRAT2, FRMPD1, FST, FUT1, G0S2, GADD45A, GAREM1, GBP1, GJA5, GLIPR1, GPR161, GPSM2, GRAMD1C, GRHL3, GSAP, GULP1, H1-5, HAP1, HAS3, HBEGF, HIC1, HIVEP2, HPCAL1, HS3ST1, HSPA1A, HSPA1B, HSPA1L, HSPA6, HSPBAP1, IER3, IFFO2, IFIH1, IFNK, IFNLR1, IL1B, IL24, IL33, IL33R, IL36G, INHBA, IRF1, IRF6, ITGA2, ITGA5, ITGB6, JADE1, JARID2, JMY, KCTD7, KDM6A, KIAA1755, KIF24, KLF5, KLF9, KLHL24, KLHL26, KRT34, KRT4, KRT75, LAMB3, LAMC2, LCN2, LGALSL, LGR4, LHFPL2, LIN54, LIPH, LOX, LRRC4, MAMLD1, MAPK4, MAST4, MBNL2, MCF2L2, MERTK, MET, METRNL, MFNG, MGAM, MICAL2, MINDY1, MMP3, MNX1, MPIG6B, MREG, MRPS17, MSN, MYADM, MYB, MYCL, MYEOV, NAALADL2, NACAD, NAV2, NDRG1, NECTIN2, NET1, NFIL3, NGF, NHS, NOS3, NR1D2, NUAK2, OSMR, OVOL1, P2RX2, P2RY6, PALMD, PC, PCDH19, PCYT1A, PELI1, PER1, PHYHIPL, PIAS1, PLAU, PLAUR, PLCE1, PLK2, PNPLA1, PNPLA3, PNRC1, PPP1R16B, PPP2R5B, PRDM1, PRNP, PSG2, PSG5, PTGER4, PTGS1, PTHLH, PTK2B, PTPN1, PTPN12, PTPRR, QPCT, QRICH2, RAB33A, RAB43, RASA2, RASEF, RASSF10, RBM20, RCAN1, REL, RFXAP, RGS2, RGS20, RHOB, RND3, RNF122, RNF144B, RNF43, RPTN, RRP12, RSAD2, S100A7A, S100P, S1PR3, S1PR5, SASH1, SASS6, SCAND3, SCG5, SEC14L5, SEMA3A, SEMA4B, SEMA7A, SERPINB2, SERPINE1, SERPINE2, SESN1, SESN3, SH2D4A, SH3RF1, SH3TC2, SHC4, SLC17A5, SLC19A2, SLC25A25, SLC27A2, SLC29A3, SLC38A2, SLC39A8, SLC41A2, SLFN5, SLIT1, SMPD3, SOCS1, SOD3, SOX9, SPHK1, SPNS2, SPOCD1, SPRY4, ST14, ST3GAL5, STEAP4, STK38L, STX3, SYDE2, SYNPO2L, SYT16, TACSTD2, TAGAP, TAGLN, TENT5A, TGFA, TGFB1I1, TGFB3, TGM2, TICAM1, TIGD2, TLR1, TMC7, TMCC3, TMEM158, TMEM200A, TMEM217, TMEM255A, TNC, TNFAIP3, TNFRSF21, TNFSF14, TNXB, TP73, TPPP3, TRIB1, TRIM2, TRIM6, UAP1L1, USP11, VASP, VAV3, VCL, VGLL1, VGLL3, VTCN1, VWF, WNT9A, XKR8, ZBED5, ZFAND2A, ZFC3H1, ZFP36L1, ZFYVE9, ZGRF1, ZNF292, ZNF33B, ZNF408, ZNF471, ZNF488, ZNF750, ZSCAN2, ZYX

Column: 40168_2022_1337_MOESM2_ESM.xlsx-Supplementary_Table_3-Unnamed_5
Genes (529): A2ML1, ABCA12, ABCG2, ABHD11, ABHD16B, ACE2, ACSBG1, ACTG2, ACTRT3, ADAMTS1, ADGRF4, ADPRH, AHR, AKAP12, AKR1B15, AKR7A3, ALDH1B1, ALDH3B2, ALPK2, ALPP, AMIGO1, AMOT, ANGPTL4, ANK3, ANKFN1, ANO4, AP3B2, AP5B1, APCDD1, APOB, ARC, ARFGEF3, ARG2, ARHGEF2, ARTN, ASPHD1, ATF7IP2, ATP1B2, AZIN2, BACH1, BACH2, BAG3, BAMBI, BCL2A1, BCL6, BCO2, BEST2, BHLHE40, BOC, BTG1, C17orf67, C19orf44, C2CD4B, C2orf78, C4orf54, CALB1, CALHM5, CARD10, CARD6, CASP9, CCDC121, CCDC136, CCDC66, CCIN, CCM2L, CCN2, CCR4, CD68, CDC25B, CDCP1, CDH16, CDK19, CDK5R1, CDK7, CDKL5, CDKN1B, CEBPD, CENPS-CORT, CENPV, CEP152, CHCHD10, CILP, CIPC, CKAP2, CLCF1, CLCN5, CLDN1, CLDN4, CLDN7, CLIC5, CLU, COL26A1, COL2A1, COQ10A, CORO2A, CREB5, CRISPLD2, CRYM, CSF2RB, CSPP1, CSRP1, CSRP2, CXCL8, CYP1A1, CYP26B1, CYP4B1, CYP4F22, DAW1, DCUN1D3, DDIT3, DDN, DENND3, DERL3, DHRS2, DLX2, DLX5, DNAH3, DNAJA4, DNAJB1, DNAJB4, DNAJC15, DOC2A, DPEP2NB, DUOX2, DUSP1, DUSP16, DUSP2, DUSP4, ECM1, EDN1, EFCAB13, EGR4, EHF, ELFN2, ELL2, EML2, EMP1, ENGASE, EPB41L4A, EPN3, ERCC2, EREG, ERN2, ERP27, ERVV-2, ETS1, EXOSC5, EXT1, F2RL1, F3, FABP3, FAM117A, FAM131B, FANCB, FANCM, FAP, FBLIM1, FBLN7, FBXL14, FBXL18, FBXO2, FBXO27, FCGR1A, FEM1B, FERMT2, FHL2, FIGN, FKBP11, FKBP4, FKBPL, FLG, FLVCR2, FNIP2, FOCAD, FOSL1, FOXA1, FOXJ1, FOXL1, FOXN2, FST, G0S2, GADD45A, GALNT15, GAREM1, GBP1, GCAT, GJA5, GLI4, GLIPR1, GNG4, GOPC, GPATCH11, GPR162, GPR3, GPSM2, GRAMD2B, GRHL3, GRM5, GSAP, GUCY1A1, GULP1, HACD1, HAP1, HAS3, HBEGF, HES6, HIC1, HPCAL1, HPGD, HS3ST1, HSPA1A, HSPA1B, HSPA1L, HSPA5, HSPA6, ID2, IER3, IFFO2, IFI30, IFIH1, IFNK, IFNLR1, IL10RA, IL10RB, IL11, IL20, IL24, IL33, IL33R, IL34, IRF6, ITGA2, ITGA5, JARID2, JMY, KALRN, KANK1, KAT14, KCNN4, KCTD1, KDM6A, KIAA0232, KIAA1755, KIF20B, KIF24, KLF2, KLF9, KLHL26, KLK5, KLRC2, KMT2E, KRT23, KRT34, KRT4, KRT75, KRT78, KRT79, KRTAP1-5, KRTAP2-3, KRTAP4-6, KRTCAP3, L1TD1, LAMA4, LAMB3, LBR, LCN10, LCN2, LEKR1, LETM2, LHFPL2, LIN54, LIPH, LMLN, LMOD1, LOX, LRIG3, LRRC27, LRRC4, LSP1, LUC7L2, LY6G6C, LYPD2, MAF, MAP2, MAP3K14, MARCKS, MAST4, MB21D2, MCF2L2, MEGF9, MERTK, METRNL, MFNG, MFSD12, MGAM, MIS18BP1, MMP19, MPP3, MPRIP, MRPL18, MRPS17, MTM1, MTUS1, MUC15, MUC20, MYADM, MYB, MYEOV, MYH14, MYL9, MYRFL, MYZAP, NAALADL2, NACAD, NCF2, NCOA1, NECTIN2, NFE2L2, NGF, NHS, NKD1, NOS3, NPR1, NR1D2, NR2C2AP, NR4A1, NR4A3, NUAK2, OCLN, ODAD3, ONECUT3, OR2A7, OVOL1, P2RX2, P2RY2, P2RY6, PALMD, PAM16, PANK1, PARP16, PBX1, PC, PCDH7, PDE2A, PER3, PGCKA1, PGF, PHACTR3, PIAS1, PLAC1, PLAT, PLAUR, PLCE1, PLEKHG1, PLEKHO1, PLPP4, PNPLA1, PNPLA3, PNRC1, POF1B, POU3F1, PPP1R16B, PRICKLE1, PRKCA, PRSS27, PSAPL1, PSG5, PSG8, PSORS1C2, PTGER4, PTPN1, PTPN12, PTPRA, PTPRR, QPCT, QRICH2, RAB33A, RAB37, RAB43, RASA2, RASSF10, RCAN1, REL, RGS16, RGS2, RHOB, RHOF, RIMKLB, RIPK4, RND1, RND3, RNF122, RNF144B, RPTN, RRAD, RSAD2, S100A12, S100A7, S100A7A, S100A9, S100P, S1PR3, S1PR5, SACK1B, SASS6, SCEL, SCRN2, SDSL, SELENOK, SEMA3A, SEMA3B, SEMA7A, SERHL2, SERPINB13, SERPINB3, SERPINE1, SESN1, SESN3, SFTA2, SH2D2A, SH3RF1, SH3TC2, SHC4, SIRPB2, SLAMF7, SLC15A1, SLC25A25, SLC25A4, SLC29A3, SLC35G2, SLC41A2, SLC45A4, SLC51A, SLFN5, SLIT1, SMAD1, SMIM5, SMPDL3A, SOCS1, SOD3, SORBS1, SORCS2, SOX9, SPHK1, SPINK5, SPNS2, SPOCD1, SPRED3, SPRR1A, SPRR3, SPRR4, SPTLC3, ST3GAL5, STAG1, STEAP4, STK35, STK38L, STON2, SULF2, SULT1B1, SV2A, SYNE4, SYNPO2L, TACSTD2, TAF4B, TAGAP, TBX4, TCEANC2, TCN2, TEKTIP1, TENT5C, TFPI2, TGFB3, TGM2, TGM5, TICRR, TIGD2, TIGD3, TIMP1, TLR1, TMCC3, TMEM132B, TMEM158, TMEM200A, TMEM35B, TMEM42, TMEM63C, TMEM86A, TNC, TNFAIP3, TNFSF18, TNNT3, TNXB, TPPP3, TPRN, TRIM2, TRIM59, TRPS1, TRPT1, TSHZ1, TTK, TUBD1, ULBP1, ULBP2, UPK2, UPP1, USP11, USP54, VASN, VAV3, VCL, VGLL1, VGLL3, VTCN1, VWF, WFDC5, WNT10B, YRDC, ZBED6, ZFAND2A, ZFP57, ZNF251, ZNF334, ZNF428, ZNF433, ZNF442, ZNF625, ZNF763, ZNRF2

Column: 40168_2022_1337_MOESM2_ESM.xlsx-Supplementary_Table_5-Supplementary_Table_5_Tight_junction_genes_differentially_expressed_by_L-LA_D-LA_and_HCL_treatment_of_Ect_cells
Genes (66): ACTN1, ACTN4, AFDN, AMOTL1, ARHGEF2, ASH1L, CASK, CD99, CDC42, CDK4, CGN, CLDN1, CLDN11, CLDN12, CLDN15, CLDN16, CLDN17, CLDN2, CLDN3, CLDN4, CLDN7, CLDN8, CLDN9, CRB3, CSNK2A1, CSNK2A2, CSNK2B, CTNNA1, CTNNB1, CTTN, EPB41, F11R, GNAI1, HCLS1, ICAM1, ILK, JAM3, LLGL1, LLGL2, MAGI1, MAGI2, MAP3K20, MARK2, MPDZ, OCLN, PALS1, PARD3, PARD6A, PARD6B, PATJ, PECAM1, PRKCI, PRKCZ, PTEN, RAC1, RHOA, SMURF1, SPTAN1, SYMPK, TIAM1, TJAP1, TJP1, TJP2, TJP3, VAPA, YBX3

Column: 40168_2022_1337_MOESM2_ESM.xlsx-Supplementary_Table_6-Supplementary_Table_6_Tight_junction_genes_differentially_expressed_by_treatment_of_VK2_cells_with_bacterial_culture_supernatants
Genes (53): ACTN1, ACTN4, AMOTL1, ARHGEF2, ASH1L, CASK, CDC42, CDK4, CGN, CLDN1, CLDN12, CLDN15, CLDN4, CLDN7, CRB3, CSNK2A1, CSNK2A2, CSNK2B, CTNNA1, CTNNB1, CTTN, EPB41, F11R, GNAI1, ICAM1, ILK, JAM3, LLGL1, LLGL2, MAGI1, MAGI2, MARK2, MPDZ, OCLN, PALS1, PARD3, PARD6A, PARD6B, PRKCI, PRKCZ, PTEN, RAC1, RHOA, SMURF1, SPTAN1, SYMPK, TIAM1, TJAP1, TJP1, TJP2, TJP3, VAPA, YBX3
